Paper: PMC8683552
Gene lists read by software from the paper's tables and supplementary files (Rummagene). Names were converted to human gene symbols, whatever the organism studied; row order is not kept.

Column: CAM4-10-9097-s001.xlsx-Table_S1-Unnamed_1
Caption: Aging Genome Resource (HAGR, http://genomics.senescence.info/genes/), which includes 307 human aging genes in all (Table **S1**)  Table S1  Click here for additional data file
Genes (306): H2AX IGFBP3 TBP NFKB2 JUN HSPD1 FOXO1 SSTR3 NFE2L1 PTPN11 LEP INSR XPA RICTOR CREB1 SOCS2 CTNNB1 BMAL1 SIRT3 NR3C1 UCP3 ERCC8 SPRTN NGFR GTF2H2 NFKB1 CREBBP POLA1 HMGB2 TP53 C1QA ELN PPM1D PIK3R1 MT1E PDGFRB HTRA2 SIRT7 CETP PIN1 PAPPA HMGB1 HRAS GSTA4 HSPA1B PYCR1 PROP1 TOP3B NBN TOP1 ATR SLC13A1 EEF2 EGF BUB1B CHEK2 UBE2I LMNA PTEN DBN1 GSK3B EEF1E1 MTOR MED1 NGF MXI1 TXN PRKCD STAT3 RECQL4 GRB2 ADCY5 NRG1 APEX1 MSRA CEBPA PCNA HOXC4 FOXO4 MAPK9 IFNB1 VEGFA GDF11 TNF TERF2 E2F1 IKBKB CLOCK SOD2 ZMPSTE24 ABL1 IRS1 TERF1 IL6 FOXM1 XRCC6 NOG PCMT1 SP1 CTF1 GHRH CDC42 JAK2 CAT KL PIK3CA VCP TRPV1 PTPN1 PLAU RAD51 UCHL1 PSEN1 HIC1 CCNA2 MYC FGF21 APP IRS2 RGN SST AKT1 CDK1 HSPA1A ERCC3 POLG POLD1 STAT5B ERBB2 PRKDC HSPA9 YWHAZ EPS8 FEN1 ATP5PO XRCC5 BCL2 FOXO3 IGFBP2 HDAC3 SUMO1 MT-CO1 EPOR HSF1 TERT APOC3 PIK3CB PDGFRA EGFR EEF1A1 BUB3 HDAC2 GSS PRKCA MAX PPARGC1A SOD1 BSCL2 STAT5A TOP2B RPA1 PPP1CA COQ7 PLCG2 IL2RG BAK1 PTK2 IL7R GSK3A GPX1 MLH1 JUND STK11 LMNB1 ERCC4 PPARG FOS TFAP2A CDKN2B NFKBIA EGR1 BMI1 KCNA3 LRP2 ERCC2 GCLC GSR RB1 MIF SNCG IGF1 PDPK1 SERPINE1 TOP2A IL2 GPX4 SDHC PDGFB IL7 PON1 NCOR1 AIFM1 APOE NFE2L2 ATM EFEMP1 INS MXD1 POU1F1 SIRT1 ERCC6 CLU BDNF FGFR1 LEPR BLM CSNK1E UCP2 HDAC1 TCF3 MAPK3 GHRHR TP73 PML FLT1 UBB ERCC1 GH1 GSTP1 HELLS CNR1 CDK7 HBP1 PEX5 CEBPB AR AGPAT2 MDM2 TAF1 DLL3 PPARA HIF1A GRN HOXB7 PTK2B DGAT1 STUB1 MAPK8 BRCA1 SQSTM1 S100B RELA BAX TRAP1 ERCC5 RAE1 DDIT3 EP300 PARP1 NCOR2 EMD TGFB1 CISD2 RAD52 MAPK14 IGF1R HSP90AA1 CDKN1A GHR GCLM SUN1 BRCA2 FGF23 SHC1 TPP2 IGF2 ESR1 POLB A2M MAPT SIN3A PMCH CCN2 TP53BP1 UCP1 HTT HSPA8 MAP3K5 APTX PCK1 EIF5A2 SIRT6 FAS ATF2 AGTR1 TFDP1 CDKN2A WRN PRDX1 NUDT1 RET ARHGAP1 HESX1 CACNA1A PTGS2 TP63

Column: CAM4-10-9097.nxml--Name
Caption: the 374 OC patients (p < 0.05). Subsequently, the candidate genes were reduced to 1**2**  8‐gene signature selected by multivariate Cox regressionJAK2IL2RGEEF1E1UBBEPS8FOXO1STAT5APAPPA
Genes (8): EEF1E1 PAPPA IL2RG EPS8 UBB FOXO1 JAK2 STAT5A
